Source: Rummagene, which extracts columns of genes from supplementary tables. Genes are given as human symbols even where the study used another organism, and not in the table's order.

Genes (608): PTMA, AFF4, NSD3, ARID5B, RMI1, SP2, U2SURP, PDS5A, DRC3, KDM2A, SRSF3, KLF4, NUDT21, ACTG1, KAT6B, LIG1, PHF20, PKM, MSH6, SF3B1, KANSL3, ADNP, ARID2, RBM33, EXOSC10, ELF2, RSL1D1, HCFC1, SKA3, HSPD1, EEF1D, FIP1L1, ZNF219, L3MBTL2, GATAD2B, TET2, ACD, PCNP, MORC3, SMARCA5, TEAD4, MNAT1, L3MBTL3, JARID2, RFC1, PNN, UNG, C18orf21, WDR33, EHMT1, GATAD2A, RANBP2, SND1, SET, BRCA1, TCERG1, ING3, MTA1, KANSL1, NUP153, TOP1, ADNP2, C11orf58, LIN54, INTS1, RBM3, BCLAF1, TAF4B, RBM10, JMJD1C, SARNP, CBX7, BUD13, TEAD1, SNRPE, IRF2BPL, DDX39A, CWF19L2, NCOA6, AHNAK, PPIG, RIF1, PC, PCBP2, HSPA8, MYSM1, TJP1, SLU7, BRD7, KIF20A, RBM39, TPX2, PBRM1, BICRA, RCC2, RUVBL1, TRIM28, ZNF462, SUPT16H, SRSF2, RNF169, MCPH1, ZMYND8, WDR70, EIF2S2, SETDB1, FBL, WDR5, HNRNPD, BAZ2B, EEF1B2, H3C8, CTCF, PPIL4, SLC4A1AP, RRP9, ACTN4, SF3A1, WIZ, KIF23, INTS12, TAF1, H1-2, YEATS4, KRI1, EIF2S1, INO80B, NUCLEOLIN, ARGLU1, NFATC2IP, SON, ZZZ3, PCBP1, ZRANB2, XRCC1, CASP8AP2, KMT2A, KIFC1, HMGXB4, YBX1, HDGF, GAPDH, HNRNPU, ZC3H18, JADE1, H3C14, TICRR, NFRKB, ICE1, NOLC1, U2AF1, HMGB1, CDK1, REST, PRR12, ARL6IP4, PHIP, KIF22, ARID3B, EEF1A1, HNRNPA0, EIF2A, RBM19, FUBP3, CBX5, RRBP1, CHD7, JUP, TOX4, ABCF1, DDX3X, CECR2, ANP32B, SGO2, MPG, CDKN2AIP, SMARCAL1, SMNDC1, EIF5A, TAF6, KHDRBS1, CHERP, NSRP1, MLLT1, C1orf35, STEEP1, POGZ, RBPJ, RLF, CHD8, BRWD1, GLYR1, PRDM2, MPHOSPH8, CCNT2, MRE11, NASP, RPRD2, HELLS, POLDIP3, CSRP2, H2AC12, THRAP3, NHERF1, HDLBP, TASOR, H1-5, MORC2, AHCTF1, CDCA2, RNMT, HSPA5, MNT, GON4L, SAFB, WDHD1, TAF9, MBTD1, BRCA2, MECP2, RSRC2, SFPQ, TRIP12, PHF3, AFDN, FXR2, GTF2F1, ZKSCAN4, ZNF280B, PTPN2, H3-3A, MGA, ZNF518B, RYBP, ZBTB21, CTTN, CDCA5, SRSF7, TRIM24, TAF4, BAHCC1, ORC2, UHRF1, NCOR1, BRD2, DIDO1, PDCD11, EIF4A1, U2AF2, ZNF217, ZBTB14, KDM4C, SAMD1, CHD4, USP3, SUPT5H, PLRG1, FBXO38, FUS, COBL, MKI67, KDM3A, EZR, RSF1, RBBP6, ATXN7L2, POM121, BCOR, H1-4, RSBN1, YY1, PSPC1, ZNF292, PRSS1, FAM169A, POP1, SPTBN1, ZBED6, TAF3, UBTF, SDSL, SNRPA1, TAF7, IGF2BP1, MFAP1, DDX52, EEF1G, PDS5B, CNN3, EHMT2, CBX3, GTF2E1, SRSF11, PSIP1, BOD1L1, DDX21, HNRNPC, NUP98, TCOF1, ZNF148, SRSF5, ILF3, VPS72, LUC7L, KIF2C, BZW1, CFDP1, SRSF6, TINF2, SRRM1, KDM4B, IRF2BP2, CUX1, CDK12, TET1, RBBP4, MAP4, BLM, HNRNPF, KIF18B, HNRNPK, API5, MLLT6, HNRNPA1, MATR3, ZC3HC1, DDX18, DSP, SNU13, SMARCA1, TJP2, MAPRE1, HDGFL2, DPF2, PPP1R10, HSPA9, ANKRD11, HNRNPA3, SETD2, PRCC, ARID1A, LRIF1, NOL8, ZNF280D, EPOP, NPM3, H4C11, CRIP2, MIDEAS, EZH2, DDX46, PHF8, BRD4, DNTTIP2, SF1, MIS18BP1, FOXR2, CUL4B, ZNF24, USP7, SUGP1, EP400, DIS3, ACIN1, PRDX1, SNW1, MAP4K4, RFC4, ZFR, DDX47, SMARCA4, BICRAL, CDK11B, ZFX, NSD1, RBM17, SMARCAD1, EP300, NOP58, RREB1, STRBP, DHX15, INCENP, RALY, MSH2, PPWD1, MTA2, KIF20B, HSPE1, ATRX, KIF4A, RAN, RRP1B, ZFHX2, SPEN, ZNF423, ZSCAN21, USP48, BBX, MYBBP1A, SART1, TRPS1, APEX1, FXR1, PCCA, PRPF3, TP53BP1, NUP214, SMC1A, ARID4B, EPC1, AFF1, KDM2B, CCNB1, TRIR, SNAPC4, ZC3H13, LRWD1, MDH2, MDC1, YEATS2, TERF1, RBM25, HNRNPA2B1, YLPM1, H1-1, KHSRP, ELOA, HDAC1, DDX42, SMARCC1, TASOR2, MAD1L1, RACGAP1, MAZ, MTF2, NVL, SRCAP, SALL1, SIN3A, ZNF532, PRP4K, TPT1, ZDBF2, SMC2, ZNF518A, SPTAN1, MCM5, SYNCRIP, BAZ1B, AHDC1, CMAS, CACTIN, ZNF512B, CENPF, H2BC14, CSRP1, HNRNPAB, WBP11, MED1, POLD3, SETD1A, CHD3, DNMT1, RECQL5, CHAF1A, DDX17, SSB, TCEA1, SCAF11, SAP130, HNRNPL, GTF2F2, ADAR, DDX5, NCOR2, ALDOA, CHAMP1, PIAS4, MAX, TPR, HSP90AB1, SMCHD1, GTF2I, RNF2, RAD50, SRFBP1, UIMC1, RAD18, MYBL2, NONO, SBNO1, CENPU, KAT5, EMSY, INO80, THOC2, BRD10, TFIP11, ZNF281, GSE1, FAM50A, TMA7, ZNF609, BAZ2A, ACACA, LUC7L2, STAG1, MCM3, LIN9, EPC2, PTBP1, PHC1, CAVIN1, FTSJ3, SRRM2, OGT, ANLN, CDC73, ZC3H4, H2AZ2, DEK, HMGB2, NACA, KMT2B, MED26, CCT4, CBX1, BCORL1, BRD9, BRD8, NUMA1, SRSF1, RBM27, MLLT3, DKC1, NBN, SALL4, CBX2, SSRP1, WAPL, TUBA1C, NOP2, PARP1, RESF1, TOP2A, MSANTD2, TTN, FUBP1, BPTF, CCNT1, BUD31, UBN2, GTF2E2, TOPBP1, HNRNPH1, SHPRH, ORC1, FOXK2, CACYBP, EEF2, CWC15, PCF11, FRG1, CBLL1, CDC5L, ESF1, DDX19A, TCF20, ZMYM2, NSD2, USP36, IK, CORO1C, RCC1, NOP14, NSF, ARHGAP11A, ZNF638, PDAP1, NELFE, CFL1, NIPBL, SUZ12, NUP50, LUC7L3, KDM5A, ZMYM4, ALYREF, EIF5B, ATAD5, SF3B2, EIF2S3, FLNA, NPM1, KPNA2, ZNF106, TTK, BRD1, ORC3, RMP64, TARDBP, ZNF516, CPSF6, KDM5B, CASZ1, DHX37, QSER1
Column: EMS85594-supplement-Sup_Table_1.xlsx-Villasenor_et_al_Sup_Table1-Human_prot
Caption: heterochromatin, confirming proteins found in other proteomic approaches5,6,37 (Fig. 3b-c, Supplementary Fig. 8e and **Supplementary Table 1**)

Genes (596): H1-4, MSH6, DPF2, NSD3, TASOR, POP1, TUBA1C, EPC2, SMCHD1, BRCA1, NOP14, SF3A1, KMT2A, HNRNPA2B1, PRCC, HNRNPC, GTF2F2, CHAF1B, ANLN, SMNDC1, PHF20, PTMA, MLLT6, SALL1, PHC1, SCAF4, ZNF638, NSD2, PPP4R3A, ZC3H4, H3C14, KAT6B, MORC2, PRP4K, COIL, MCPH1, SHPRH, SFSWAP, CHMP4C, HDLBP, DDX17, CBX3, U2AF2, BAZ1B, ESCO2, TCEA1, LIN54, ZFC3H1, ZC3HC1, WAPL, TAF1, DDX18, GSE1, DHX15, RAD17, MEF2D, ZNF646, SRSF7, CHD3, ARGLU1, ARID5B, RTN4, RPRD2, NSRP1, PHF21A, IGF2BP1, TP53BP1, NUP153, SMARCAD1, BAZ2B, UIMC1, SMARCA1, NOL8, SRSF4, CENPU, BCLAF1, NUP214, CDCA5, NUP62, DDX5, SNRNP70, BCOR, RMI1, PRPF4, ANKRD11, KMT2C, FUBP1, KHDRBS1, ORC1, HNRNPA1, SAP130, HNRNPF, TUBB4A, NPM1, KIFC1, H1-1, SETD2, SIN3A, RAD50, RBBP4, TAF6, ZNF512B, CWC15, KPNA2, CWF19L2, DDX46, HSPD1, NASP, CDCA2, CUL4B, CACTIN, RRP1B, AGFG1, PUF60, KDM4B, KIF22, ZC3H18, NACC1, POLD3, MPHOSPH8, PDS5A, CHAF1A, DEK, PLK1, AHCTF1, ATM, DDX21, RBBP6, GTF2I, EEF1A1, BICRAL, ZMAT2, PAXBP1, NCOA6, SRRM2, H4C11, INTS1, USP48, RMP64, PRR12, KIF18B, SRSF1, DHX37, CASZ1, ACTG1, DDX39A, NIPBL, PTBP1, PKM, TCF20, ZNF532, ZNF106, WDHD1, NONO, PHF8, SNAPC4, RNPS1, PAF1, XRCC1, ZNF24, SLU7, FLNA, RAI1, SMARCC1, KIAA1217, EHD1, RBM26, MAP4K4, CBX2, RTKN2, FXR1, CFL1, MDC1, WIZ, NBN, HDAC1, ICE1, ARID1A, UHRF1, BRD4, PDAP1, KDM3A, PPP1R10, SCAF8, SRSF10, SETX, ZMYM4, PDCD11, KDM5B, MSH2, SARNP, RFC1, KDM2A, RESF1, TPT1, ZMYM2, FIP1L1, MIS18BP1, ADNP, EIF4A1, RFC4, ZNF462, CHAMP1, PCBP2, WDR33, CTCF, ATRX, ZNF318, H2BC14, KRI1, PRPF3, USP36, MATR3, EP400, ADNP2, SF1, NFATC2IP, PALB2, BBX, GATAD2B, KANSL3, KIF20B, WRNIP1, TOPBP1, H1-5, RNMT, SAFB, DDX42, ZNF609, TAF9, ARID2, JUP, INTS12, FXR2, MCM3AP, TRIM24, HMGB2, NFRKB, PPIL2, HNRNPU, ICE2, BUD31, PRSS1, LUC7L, TRIM28, RANBP2, L3MBTL3, MCM5, EPS15L1, TFIP11, ACIN1, PARP1, SUGP1, GATAD2A, C18orf21, SMARCA4, TRIP12, SMARCAL1, PLRG1, KMT2B, SF3B2, TICRR, IRF2BPL, RECQL5, RIF1, SRSF3, ARID4B, MYSM1, TOP2A, BRD7, MRE11, NUP98, ALKBH2, CDKN2AIP, LIG1, SURF6, SALL4, SON, SRSF5, SRP72, GTF2E1, EP300, KLF4, RSBN1, SNW1, RBM27, RBM33, INCENP, ABL2, LUC7L3, ORC2, CSRP2, GTF2E2, CABIN1, WDR5, KHSRP, NPM3, HSPA8, PIAS2, MNAT1, TPX2, HELLS, MKI67, EEF2, ZNF592, HNRNPA3, CHEK1, IRF2BP2, CASP8AP2, AFF4, SRSF11, PBRM1, ESF1, CACYBP, NOLC1, QSER1, YEATS2, BPTF, POLA1, TOP2B, ZNF280B, MCCC1, L3MBTL2, ZMYM5, BICRA, PDS5B, G3BP1, POGZ, TAF3, DNMT1, EEF1G, ZNF384, CDK12, RSF1, DSP, ZNF518B, UNG, NUCLEOLIN, RBPJ, TET2, NCOR1, SRSF6, RBM14, MGA, RNF2, MTA1, COBL, ZSCAN21, UBTF, MAP4, TPR, ZC3H13, NOP58, IK, ZNF292, ELOA, SRCAP, ACACB, TOX4, RBM6, AHNAK, POLDIP3, GAPDH, SETD1A, HTATSF1, BRD9, SGO2, LIG3, CHD8, ZNF280D, RBM39, CHERP, JMJD1C, PMS1, SART3, SPDL1, NSF, KMT2D, LYAR, DIS3, MAD1L1, SENP6, ELP1, DHX38, ZNF148, DNAJC9, JARID2, H3C8, PHF3, WDR70, NUFIP2, BUD13, DIDO1, TJP1, AFDN, RANBP3, STAG2, SKA3, TMPO, SRRM1, EPC1, MTA2, SMC1A, ZBTB21, TCERG1, FBXO38, PC, SBNO1, SUPT16H, FRG1, MCM3, USP7, ALDOA, SPEN, HMGA1, ZMYND8, ZFHX2, TEAD1, GLYR1, CAVIN1, CENPF, RREB1, DENR, RAD18, TTK, NAT10, RSBN1L, BAHCC1, ZFR, TRPS1, PCF11, HSPA5, STAG1, NSD1, ZNF516, DHX8, ZNF280C, STRBP, PSIP1, GON4L, ARID3A, PKP1, MBTD1, PRPF31, SENP1, DNTTIP2, SNRPA1, NOP2, HNRNPH1, HNRNPD, ZBED6, RBM25, SRFBP1, RUVBL1, BLM, LUC7L2, PRPF6, SMARCA5, RALY, ATXN2L, U2AF1, CNN3, ARID3B, CIZ1, KANSL1, HNRNPL, BRCA2, DNAJB1, NUMA1, HNRNPA0, KIF20A, TJP2, RBM10, AHDC1, DDX10, TARDBP, NUP50, ATAD5, MDN1, ZRANB2, USP3, MFAP1, HDGFL2, BRD2, FBL, API5, PRPF40A, KDM3B, KIF4A, SCAF11, URB1, SLX4, WAC, MPG, THOC2, PCCA, RAN, TASOR2, CMTR1, NUDT21, HNRNPK, PCNP, PCBP1, BOD1L1, RCC1, MIDEAS, RBM15, NOP56, TCOF1, POM121, KIF2C, CDC73, U2SURP, BAZ2A, YLPM1, MED1, ZDBF2, UBN2, EHMT1, FTSJ3, RSRC2, CRIP2, ELF2, DDX3X, NHERF1, CHD4, TLK2, ADAR, FUBP3, PIAS4, H1-2, NCOR2, TRMT1L, KIF23, DKC1, CCNT1, EXOSC10, HMGB1, GTF2F1, ZBTB14, THRAP3, H2AC12, CUX1, CSRP1, ORC3, ILF3, SFPQ, CHD7, MBD1, HSP90AB1, FAM169A, NPAT, SSRP1, SF3B1, DDX47, EMSY, HCFC1, CCNB1, CDC5L, SART1, RBM17, FUS, DSG1, CECR2, SPAG7, FOXK2, CCAR1, SRSF2, MNT, WBP11, TOP1, MAX, RBM19, XAB2, ACACA, CMAS, KDM4C, ZNF423, CPSF6, CDK11B, MYBBP1A, MORC3, MSANTD2, PSPC1, RACGAP1, ZNF217, TET1, ARHGAP11A, RCC2, BRD8, SSB, CFDP1, OGT, LRWD1, NVL, FIGNL1
Column: EMS85594-supplement-Sup_Table_2.xlsx-Villasenor_et_al_Sup_Table2-Human_prot
Caption: related to heterochromatin or recognition of DNA replication (Fig. 3d-e, Supplementary Fig. 10a and **Supplementary Table 2**)

Paper: PMC7289633
